Paper: PMC6361890
Gene lists read by software from the paper's tables and supplementary files (Rummagene). Names were converted to human gene symbols, whatever the organism studied; row order is not kept.

Column: 41467_2018_6958_MOESM4_ESM.xlsx-IOSE80-Gene_ID
Caption: whose inhibition is selectively lethal to BIN-67 but not to IOSE80 and OVCAR4 (Fig. **1**)  Supplementary Data 1
Genes (644): MYLK CLASP1 PTK2B CAMK2A ERBB3 MAPK15 FGFR4 MAPK7 PIK3C2B HIPK4 NLK MAP3K14 NTRK1 SETDB2 PAK5 MAPK1 TLK1 DUSP10 TTN TEC CAMK1D CSF1R HDAC10 SRPK2 HIPK2 GRK3 FASN ACVR1C SDHD LRRK1 RORA KDM1A PLK3 SIK2 PLCZ1 LATS2 MYLK4 WHR1 MAP3K4 RBBP7 SMARCA1 TP53RK TNNI3K PIK3R6 UCKL1 MYCT1 PIK3CB EPHA5 TESK2 STYK1 TYRO3 DYRK1B TDRD6 NEK10 CAMK2B PIK3R1 INSRR MAPK13 ANKK1 MOS ADCK1 ERN2 SLTM CDK17 EPHA7 POLD1 EEF2K FGR RNMT BMP2K SGK3 PRKCA KSR2 CSNK1D STK11 DNAJA3 RIOK2 TNK1 PRKCH SPEG JAK2 NUAK1 ROR2 STK17B TRIB2 GRK1 TTBK1 CDK20 SLK DDR1 CDK3 PHF1 TENT2 MAP3K19 HUNK PIK3R4 RBL2 PTPRU MYLK2 MAP2K3 MTOR NEK9 KSR1 PDIK1L MED4 SYT4 ACVR1 PRKAA1 MAK PIK3C3 WNK3 CAMK2D ULK4 CDK9 FER MAP3K9 RET PLK1 TGFBR1 CLK3 TRPM7 KIT PIK3R3 PPP2R5B EGFR PDK1 MAP3K12 PLK2 PBK TERF2IP OBSCN CLSTN1 JAK1 AURKA NR4A3 DDR2 PI4K2A CAMK1G TEX14 RIPK3 DAPK1 MORC3 PHKG1 LONP1 PXK CAMKV PDGFRB PKN3 STK33 PRAG1 ARHGAP29 CLEC1B MBD5 KALRN STK17A RAC1 MAP2K6 MYO3B MAST1 PIM3 ZAP70 CDC7 CSNK1A1 BRD2 PINK1 MELK STKLD1 MTF2 UBAP2L PRKAG2 FGFR1 PKDCC MMAB GAK LMTK3 MAP3K1 CERK ITK PI4K2B MAPK12 STK36 JAK3 MAP3K8 BMPR1A PAK3 MAP3K5 SPHK1 MAP3K10 DGKQ TSSK6 MAP2K7 EPHB1 TK1 MAPK4 MAP3K3 LATS1 HIPK1 EPHB3 DGKA CSNK1A1L HDGFL3 EIF2AK3 FLT4 PIK3CG ING2 CENPF TGFBR2 GRK6 ZMYND8 CDC42BPG IGF1R STK24 MAP2K2 BMPR2 EPHA3 PDK2 VRK2 STK25 PASK JMJD7 EPHA6 BUB1B DGKI TRIM24 TRRAP MLKL OGT MKNK1 PDPK1 SERPINA2 ERBB2 ANTXR1 CDK4 PLK4 TSFM DUSP12 STK38L TRIM33 MRE11 MAPKAPK5 MAP3K7 UHMK1 DSTYK SMC1B CHD7 GRK2 PRKD2 BRSK1 BRD4 CHEK2 LMTK1 CDK16 DMPK ATE1 PRKCB DYRK3 PPP1R17 MKNK2 MAPKAPK2 GUCY2D CCL13 MAP3K20 MAP3K11 MAPK9 BCKDK PTK2 CDK5R1 PRKAA2 PKLR MARK3 ERBB4 AGER PRKDC DIS3 RXRA MAP3K13 STRADA MRM3 GRK5 BRDT CHUK LIMK1 AKT3 DGKB MAPK10 TAOK2 LTK GUCY2C LCK SPHK2 CPNE3 PEAK1 MAP2K4 NEK11 MAP3K15 CSNK1G3 TIE1 ERN1 TRIM28 TNIK FGFR3 MUSK MET ULK1 CDKL2 IRAK2 FLT3 PIP5K1A PKMYT1 ACVRL1 ILK STK32C ROCK2 EPHA10 CTDSPL RIOK3 TAF1L AAK1 RPS6KL1 STK31 RPS6KA3 MAST2 PRKCG PRKACB CA3 MAP4K5 BRD3 MERTK INSR PRKCE SRPK3 PRKACA AGK CASK PNCK EIF2AK1 DYRK1A CDC42BPA DYRK2 ADAMTS16 RPS6KA5 TAOK1 MAPK6 FYN GSK3B TYK2 HASPIN ROR1 ULK3 STK16 DGKD SRMS AKAP5 ALK ROCK1 NPR1 EPHA8 CDK2 MLLT6 NEK7 CIT CILK1 IRF1 PRKG1 SFN PIK3C2A ART3 DGKG GUCY2F CDK6 PRP4K NTRK3 CDK11A CDK13 SCML2 HIPK3 EPHB6 CDK19 PRKD1 TSSK3 GATAD1 TRIB3 ACTR2 TSSK2 RYK MAPK8 CLK4 RNASEL TXK CAMK1 MAST3 PIK3R2 MAPK11 MARK2 RPS6KB1 PRKACG POMK CHEK1 EPHA2 NTRK2 CAMK2G PSKH2 EPHA4 PTPA SBK1 STK39 ZNF687 PTK6 ALPK2 ROS1 MARK4 GSK3A RBP1 COQ8A DYRK4 CNKSR2 STK3 RASSF5 PRKCZ PRKG2 TESK1 SGK2 ADCK5 EPHB2 DGUOK PTP4A3 MINK1 IRAK4 MYB MST1R EIF2AK4 LMTK2 AURKB RIPK2 YES1 HSPB8 WNK1 EPHB4 WNK2 PLD1 FES NEK6 TRIB1 DAPK3 CDKN2C DGKZ TRPM6 STK10 PIM2 MED12 TAOK3 ABL1 CDKL3 MARK1 LIMK2 CAMKK2 CDKN1B RIPK4 TAB1 MAP2K5 CDK8 MYO3A CLK1 STK32B RPS6KA1 MAP3K2 PI4KB TNK2 ITSN1 PI4KA CSNK1G2 ATR ACVR2B MAP3K6 BMX SCYL1 PRKCD ULK2 IKBKE CDK15 DUSP14 BLK RIOK1 MAP4K4 NEK4 PDGFRA PRKD3 PIM1 ARAF CSNK1E HLTF PRKX ALPK1 HCK BCR PAK4 TSSK1B STK35 DCLK1 RPS6KB2 PDK3 TBK1 DCLK3 RSL1D1 STAG1 STK4 STRADB PIK3CD PAK6 STK32A CDKL5 MYLK3 CAMK4 TTBK2 DCLK2 ATM SYT14 NRBP2 PTPRT LYN TRIO SCYL2 AMHR2 TERF1 VRK3 NEK3 NEK8 WEE1 AURKC VRK1 PRKCI NRBP1 CENPH MOCOS PARP2 FGFR2 GMPS ARHGEF7 PTPN21 AKT1 RPS6KA2 DHDDS CDK5 SYT16 ACVR2A RB1 COQ8B WNK4 NEK5 CDKL1 DAPK2 IRAK1 OXSR1 CDKL4 CDK12 TLK2 RPS6KC1 PTK7 DNMT3B PIK3R5 PRKCQ NEK1 PIK3C2G GRK4 RIPK1 MAPKAPK3 EIF2AK2 MAP4K2 MAPK14 CDK14 SRPK1 BMPR1B MAP4K3 CDK18 CAMKK1 ACTA2 BTK EPHA1 WFDC5 DGKH RPS6KA4 BRAF RPS6KA6 SCYL3 AKT2 CLK2 MAPK3 TEK EZH2 TTK PAK1 TSSK4 SMG1 OTC BRSK2 ARHGEF2 IRAK3 LGTN DGKE PHKG2 KRT10 LRRK2 PKN1 MAP4K1 MASTL SETD1A SYK CSNK2A2 ACVR1B GCK ALPK3 MAP2K1 ABL2 KDR PKN2 BUB1 NRK WWP2 PAK2 FRK IKBKB GRK7 TIMELESS SNRK MAST4 CSK NEK2 CDC42BPB CSNK1G1 PADI4 SRC CDK10 FASTK CDKN1C RAF1 PDK4 TAF1 MATK FLT1 SGK1 PIK3CA CDK7 NUAK2 STK40

Column: 41467_2018_6958_MOESM4_ESM.xlsx-OVCAR4-Gene_ID; 41467_2018_6958_MOESM4_ESM.xlsx-BIN-67-Gene_ID
Caption: whose inhibition is selectively lethal to BIN-67 but not to IOSE80 and OVCAR4 (Fig. **1**)  Supplementary Data 1
Genes (618): DGKQ CAMK2A DMPK MAP3K5 PKDCC LMTK3 MAST4 CDKL3 MAPK1 PIM3 PIK3R5 DNAJA3 WNK2 GRK7 EPHA4 GSK3B RB1 CDK9 PEAK1 HASPIN PIK3CG TESK1 RIOK1 MASTL GPRC5A STK17A STK32B CDK17 CDK7 ACVR1C PAK1 CSF1R ALPK3 SGK2 CAMK2B YES1 STK32C CHEK2 CILK1 MKNK2 PINK1 LATS2 PDK3 DUSP10 PIK3R1 PSMB5 FASN TYRO3 TEC WNK4 BRSK2 JAK3 FES TSSK2 FASTK DCLK3 EPHA6 PTPN21 BCKDK ARAF MYB EEF2K PI4K2B PDIK1L MAP3K14 CDK19 PDK2 CDKN1B HCK MYLK2 IRAK1 BRSK1 IRAK4 NPR1 TEX14 PTK2B LRRK2 PI4KB PIK3C2A RNASEL STK10 NR4A3 RIOK2 ROCK2 PRKCD ULK2 STK25 PRKACB TNNI3K TAF1L CERK CIT TAOK1 MMAB MAPKAPK3 PRKDC TRIO PYCR1 TNK1 TLK1 BMPR1A MAP2K5 FGR NRBP2 PI4K2A MAP2K4 PHKG2 ERBB3 SCYL2 SDHD ULK4 MAP3K3 DUSP14 SPHK1 TRIM33 GRM1 SLC7A4 NEK7 ARHGAP29 RELA SRC CSNK1A1L BMP2K MAP3K12 POLD1 CAMKK2 DDR1 RXRA TXK GRK2 IRAK2 MAST2 KIT MAPK9 PIK3R6 ATM STK24 COQ8A AAK1 SNRK EIF2AK3 CDKL2 GRK1 PTK7 MERTK PRKAA1 PRP4K PKLR MYLK3 BLK STK31 RAD50 ROCK1 MAPK12 LMTK1 PLAUR MAP4K4 DGKB ITSN1 LIMK1 DGKE MAP3K20 CLK3 SPHK2 ROR2 KSR2 ANTXR1 PTK6 PLD1 MRE11 TESK2 BRD2 CAMKV DGKI PTPRU CDK5R1 ROS1 PDK1 MAPKAP1 DGUOK MAP3K15 RIPK1 DGKZ SCYL1 MAPKAPK5 PRKCG TP53RK PLK4 STK11 CDC7 ANKK1 PPP2R5B NRK CSNK1D ACVR2A AKT1 PIK3R3 CLEC1B DYRK1B RPS6KA1 STK3 MAP3K8 UCKL1 CDK20 CDK2 BTK CLK1 RAF1 JMJD7 PKMYT1 PIM2 ERN2 KSR1 RIPK4 HSPB8 CDKL4 MAP3K7 TNIK TEK MAPK7 DGKG BUB1B ARHGEF2 SGK3 NRBP1 RPS6KB1 PIK3CB MAP2K1 TRRAP SLTM CDKN2C SFN ILK HIPK2 NEK10 LYN TYK2 EIF2AK2 SPEG VRK1 ADCK5 EPHA8 AKT3 MAP2K7 MELK PTPA MATK AURKA PAK6 PRKCZ STK40 LTK GUCY2C RIPK3 PIK3R2 PAK3 PBK EPHB4 DAPK2 WEE1 MLKL ITK MYO3A GCK DCLK1 RIOK3 CDK4 PDGFRA RORA RPS6KA5 RASSF5 CLASP1 CDK10 NEK4 CAMK1 PLCZ1 MOCOS LMTK2 FGFR3 TSSK3 HIPK1 EGFR PKN1 GAK TNK2 MAP4K5 PRKD3 MINK1 MTOR BRD4 ABL2 PRKAA2 CDK13 IRAK3 CDK18 MAPK4 FER IKBKB UHMK1 MAP3K13 CDK6 PIK3C2G JAK2 STYK1 MAP4K2 EIF2AK4 CDK16 TNF TTN GRK6 DAPK3 EPHA10 STRADB PSKH2 GUCY2D EPHA3 NEK9 ERBB2 RPS6KA3 NEK8 SERPINA2 STK39 AURKC CDK3 DYRK1A EPHA2 FLT1 KCNJ1 PIK3CA NEK1 PAK4 PRKCA PRKACG DCLK2 PDGFRB ALPK1 EPHA1 PRKD1 ERN1 DYRK2 STK17B RYK DHDDS NEK3 ZAP70 MYCT1 MAP3K10 SMG1 FLT3 DGKD MUSK WNK1 BUB1 IGF1R HIPK4 RPS6KL1 ULK1 PRKCH ERBB4 PASK PIK3CD PKN2 SIK2 MAP3K19 SYT4 CDK15 TSFM EPHB3 CLK4 GRK4 FGFR4 CSNK1E NTRK3 ATR CSNK1G2 NEK5 PRAG1 RIPK2 NEK6 MARK2 MAP4K3 TAF1 MYLK4 IKBKE MOS PPP1R17 KRT12 PIK3R4 MST1R NEK2 CTDSPL NTRK1 PLK3 STK32A PRKX ULK3 STK35 PLK1 AKAP5 ACVR1B CDK5 OGFOD1 RAC1 NTRK2 MAP3K2 CAMK2G ADAMTS16 CSNK2A2 CDC42BPG DGKH ABL1 LONP1 PLK2 ACVR2B PRKAB1 MAPK6 CSNK1A1 STK4 TK1 PDK4 EPHB2 RNMT LIMK2 PI4KA TSSK4 CPNE3 MAPK10 MAP3K6 MARK3 GSK3A SYT16 CLK2 PIK3C3 PRKCQ MAP2K3 SBK1 PRKAG2 CASK PXK STK16 SRPK2 MAP2K2 STRADA POMK TTBK1 CSNK1G3 WWP2 PRKG1 DAPK1 CNKSR2 JAK1 MYO3B SGK1 CSK CAMKK1 SRPK1 MAP3K9 FRK PPP1R14D PAK5 TAOK3 VRK3 PAK2 PSMB1 PRKCI ACVRL1 TIE1 MAPK11 AKT2 PHKG1 BRDT PRKD2 NEK11 CA3 EPHA5 PRKCB ABCC4 FLT4 DSTYK LRRK1 BCAT2 VRK2 EPHB1 CENPF MORC3 ADCK1 CAMK4 CDKL5 PIP5K1A MKNK1 SLK RPS6KA4 MAPK3 TRIB2 ARHGEF7 DUSP12 STK33 CDC42BPB TRPM7 PRKCE CAMK1D TBK1 MAPK13 PIK3C2B CCL13 LCK TTK TSSK6 TLK2 OBSCN TAOK2 CDK8 TGFBR1 EIF2AK1 GRK5 AGK MAK INSRR PTK2 PRKACA COQ8B CDK11A CAMK1G CDC42BPA TTBK2 TGFBR2 MYLK KALRN DYRK3 CAMK2D NQO1 CDK14 GUCY2F EPHB6 NUAK2 DGKA CSNK1G1 PNCK CHEK1 MET STKLD1 NLK CPT1A BMPR2 LIG4 MAPK14 MAP4K1 AGER ALK DYRK4 RPS6KA6 RET FGFR1 ALPK2 MAP3K1 SRPK3 PIM1 MARK4 RPS6KA2 LATS1 RPS6KC1 PKN3 TRIM24 PTP4A3 FYN GRK3 STK38L HDAC10 MAPKAPK2 ACTR2 HIPK3 MAST3 TAB1 AURKB MAP2K6 PTPRT WNK3 CHUK STK36 MAPK8 TRPM6 ROR1 TRIB1 TSSK1B TRIM28 CDK12 SYK BRAF SLC18A1 INSR SCYL3 ACVR1 MAP3K11 TIMELESS HUNK EPHA7 PRKG2 DDR2 MAST1 KDR MAPK15 SYT14 HNRNPA2B1 OXSR1 FGFR2 BRD3 MARK1 MAP3K4 TRIB3 PDPK1 BMPR1B AMHR2 RPS6KB2 NUAK1 WHR1 BMX CDKL1 SRMS

Column: 41467_2018_6958_MOESM5_ESM.xlsx-Genes_up-regulated_in_SCCOHT1-Gene_ID
Caption: cyclin D1 expression. As anticipated from our RNA-Seq analysis (Fig. 4c and Supplementary Data **2**)  Supplementary Data 2
Genes (1388): CYP3A7 SETBP1 IGFL1 ITGA3 C6orf132 CRTAC1 NPC1L1 PLA1A SEMA3B APOBEC3H ELFN2 ALOXE3 OSBPL3 IL6R GPRC5A MAMLD1 TGFBI LRRC38 RHOU EPS8 KRT79 GJB5 PSG9 MORN5 MFAP5 PRSS3 STON2 GCKR PSG1 GPNMB RENBP MYOD1 PSG3 SPRY2 MN1 DACH2 JAG1 AADAC PKP2 BMAL1 ADCY10 MRGPRX3 CACNA1C FGF1 PDP1 SLFN5 ATP2B4 PRR5L ADORA1 LTBP1 ANXA8 SPMIP5 TGFA MCC COL27A1 TRNP1 ARL14 TOGARAM2 SDK1 HHATL KIAA1549L HEPHL1 LGI2 PTPRE ZSCAN4 CA10 ZDHHC14 CXCL14 GPR87 PRAP1 UPB1 DUSP2 CBLN1 ADAM33 CDKN2B DOCK2 CCL7 HOGA1 SERPINE1 PLEKHA6 LY6D KRT71 GAD2 FOXO1 TRIM9 KLHL38 STC1 NAV2 CD52 CAMK2A GARIN1B SATB2 PAEP CITED2 MEST SLC2A12 ANO2 PTPRR S100A14 B3GAT1 DEPP1 KCNK3 IL12A MT2A KCNMA1 ANKRD2 C1QTNF1 SPINK13 SYNM DUSP5 UPP1 RUNX1 KRT38 UBA7 PLA2G5 SLC16A5 GAS7 CHST8 WNK4 EPAS1 FBLIM1 CRYBA1 BATF2 SEMA7A SLC22A23 PRSS23 C11orf86 RASGEF1B FAS CXCL12 CHGA RASSF5 SYNJ2 KLF17 GABRA2 C3orf52 PSORS1C1 GRB10 KCNF1 TIMP2 CHI3L2 OLFML2A LOXL1 TRIM29 FLNA TNFSF15 ITGB6 TLN2 CLDN4 GRAP2 SLC3A1 AKR1B10 ENPP2 PLCB4 NLRP3 FHL2 PIK3IP1 MMP28 HIPK2 TMCO4 PARP3 OTOS LMNTD1 NFAM1 PRICKLE1 NECAB1 EDN2 SEL1L3 NCF2 TMEM40 STARD5 CCL22 KRT7 S100A4 RAET1L ANXA3 TTYH2 EGR3 TAGLN RASGRF2 LGALS7B CHST15 MMP19 SEMA5B ADRB2 CAPG MPP7 SOAT2 CETP STING1 COL13A1 MATN2 C11orf96 S100A16 PLEK2 MAP1LC3C HSPG2 KRT16 CDHR4 TNFRSF9 KCNQ3 ADGRF4 TRPS1 ABTB3 FAM174B TSGA10IP MILR1 MYL10 KIAA1217 TGM4 FOLR1 FNDC1 ACP5 PPL CDK6 PI16 TXK SYTL1 ALDH2 GJB2 GALNT18 FOLR3 MCTP1 HTR4 CTSB LIPG HSD3B1 TNFSF14 OLFML2B ADTRP ADAMTS15 ATP8B1 MARCO NLRC5 NPY4R MOV10L1 ZG16B PTGDS CCDC136 RAC2 NPPB GNA15 GP1BA TMC6 CDA UNC45B PARM1 ATP2B3 PDE2A OAS1 SERINC2 BDKRB2 ABLIM3 HSPB8 FXYD3 IL1B SLC7A8 TMEM154 PLPP4 SYNPO ARHGAP20 RET IRAG1 PODXL SERPINB7 PLAT CALB2 CORO2B LRRC15 S100A9 DDO LONRF3 TMEM37 CPPED1 GREB1 MMD2 PHYHIP NR3C1 FHL1 CCN1 THBS2 RASD2 RBM43 SOHLH1 SH3KBP1 LTBP2 DYSF SLC43A3 CYP4F2 BEAN1 ABCC3 PAX8 NLRX1 MYBPH NMI POPDC2 NT5E CFB KRT81 SYTL2 ADCYAP1R1 KIF26B FRMD5 KCNC4 CYTH4 RAET1G ECE1 KCND3 VSIG1 CREG2 CFAP45 IL17RE ATG4A CDSN KCNH1 NOTCH4 MEDAG TLDC2 NPAS2 CAMK2B SBK2 SH2D1B MAOB SLC14A1 EPGN CPA5 SLC37A2 GABRE PSAPL1 IFIT3 FRMPD2 ATP1A2 RNF224 SLC38A3 FHOD3 FYN PSG4 BMPER DDX60L MRGPRX4 ST3GAL5 PDE5A ITGA6 IGFN1 MAP3K5 LYVE1 RCSD1 CRB2 TOX2 ARHGAP18 MPP4 THRB SYNE3 TMT1B CABLES1 BTNL8 SPTB DPP4 SORCS2 C1QL3 SLC12A8 PRSS8 SP100 SHROOM2 IGFBP4 ADAMTS16 CPZ CEMIP2 CPA2 PDZK1IP1 FAM241A DUOX2 CDK18 S100A3 STK17A SFN CST4 ALPL ACAN TRPV3 RBKS CACNA1I PLPP3 ANK1 POU5F1B MYL2 GLIPR1 RYR3 EXTL1 MXRA8 CDC42EP1 PPP2R2B TIPE3 SLCO2B1 KCNK1 ASAP2 TNNT2 NRIP1 ABCG2 RBPMS SLC9A9 ACSL5 SFMBT2 GPC1 IL1RN IL15RA INHBB TRANK1 ARHGAP30 BCL6 TREM1 STAT4 ADRA1B EGF LCN2 SLC13A2 RNF152 CLCN1 RCAN2 CYP26B1 TSPAN5 CDH22 PTGIR HPD RASGRP1 DOCK5 SH3D19 MFAP4 NOS1AP TRIM43 SPATA12 PHF24 PCSK6 NDRG1 MYPN KLK5 FES CLMB FAM20A KLK6 SMOC1 TIE1 CASP8 CARD6 RAB3B HCAR2 SYDE2 G0S2 ANTXR2 KRT36 WNT11 CD300LG EHD1 SLC20A1 PAPSS2 DRP2 SLC22A4 TNC GLCE KCNH4 FUCA2 SAMD9L USP53 WDFY4 CIMAP1C IL2RG KRT5 PREX1 THSD1 NEURL1 INPP5D RGS5 LIPH FOXS1 SSTR2 FLT3LG FAT3 AQP7 IL21R CLCA2 SLC9A1 RNASEL ANXA8L1 ACSS2 MYO3B KLHDC7A THBS1 GRIK4 PDZK1 ELL2 AKAP3 ACTA2 MCHR1 LRRC8E XIRP1 KCNK13 KRT75 MEOX1 GLI3 GAS2L2 GPR78 ADAMTS14 ROR1 MLKL CD22 GAD1 IFI16 AKR1C1 CXCL8 MYLK2 CHST4 MMP1 CALHM3 APOD LAMB1 PALM2AKAP2 PRLR PRNP ADAMTS8 TNN ELN KRT86 SPATA13 CHAT SH3RF1 PRSS56 MPZ SH3TC1 CA7 CHI3L1 ENG PGBD5 SPEG KANK4 TRIM38 CHRNA9 CEBPE PSD4 PLAU ISLR ARHGAP22 DGKG PITPNM3 AJAP1 CD58 PXYLP1 RORB S100A6 RNASE7 SLC26A9 REN ALPP SPMIP9 CPA1 SLC18A3 IRF6 PNPLA1 CAMK1G GDA TSPAN11 ANKRD13A ITGB3 FA2H LCE3D GPR17 SNAI2 PCARE TPM1 TMEM200A NDRG4 CRYBB3 HTR3C GSDMA LCE1C TM4SF1 IL32 EVA1A PPP1R14C DUOXA1 DGKI RAPSN HHIPL2 CCDC190 ETS2 KRT15 ADGRE2 RALGPS2 KLF12 PLEKHG6 NEURL3 SELENBP1 ASIP S100A1 RASSF8 TMOD1 MGP RELN FAM131C CDH5 ACE C19orf33 CASP1 SACK1C ROBO4 ARL4D HTR1D NIPAL4 HDAC9 APOL3 MMP2 STX1B LY6G6C MUC17 LOXL2 TLR4 HBEGF XYLT1 CYP26A1 TNFSF10 RTL8B SLC7A4 PAX5 SMARCA4 EDIL3 CDS1 CX3CL1 ARL6IP5 ME3 ANPEP SNCG GCNT2 ARSJ MAFB BST2 APLN P2RX6 CMKLR1 AKR1C2 FER1L6 SSTR3 FAM178B KRT1 TINAGL1 TRAF1 SLC24A4 DDX60 SDCBP2 ITPR2 LY6K PDE8B SEC14L3 CIMAP2 OTOG TNS1 RAB44 IL7R RNF112 SHTN1 IZUMO1R CASP4 L3MBTL3 MEGF6 WNT6 TNFSF4 ATP6V1C2 AGT PRR9 CDK15 MOB3B MTSS1 NECTIN4 ISLR2 BMP1 IP6K3 CALHM2 SPARC SELPLG NXF3 SH3TC2 SERPINA1 CYSRT1 BDKRB1 ANO1 TLR2 TBC1D2 CALCB SIPA1L2 PPP1R12B PPP1R3B JCAD SEC14L2 P2RY6 CCL21 FOXC1 PSD3 CCL2 TSPAN15 FERMT1 POU3F1 KRT13 OSMR CSF2RB PDLIM4 SPNS3 HKDC1 RAMP1 PECAM1 MYO18B ITGA2 BTNL3 SLC26A8 CBR3 CD177 ZC3H12C PRAMEF2 AFF2 CA12 MYL4 STRIP2 C1orf226 CYP11A1 LMCD1 TMTC1 NAV3 TENT5C PTPRU ICAM2 BTN3A2 VEGFC SAT1 OTUD3 FAM151A DUOX1 BCO1 HPSE COL5A1 CSDC2 LRRN2 CCDC69 SNTB1 DCLK1 FBXO32 SCN5A PADI4 IL18 CITED4 SYN2 C3orf80 SPATA31H1 PDE6B ABHD4 HRCT1 TDO2 KIRREL1 LIMA1 CSMD2 TACR1 SVEP1 FSTL4 DCBLD2 SH3RF3 SBSN ATOH8 HTR6 RGS9 TFPI2 TENT5A DUSP4 CCL5 IGFBP3 DAAM1 TMEM158 GJB4 GIPC2 PAPPA2 AKR1B1 ACSL6 CD300LF ATP8B4 OPN4 ECSCR PRG2 KCNE5 VCAN CDC42BPG SLC44A1 C1orf21 S100A5 TRIM55 CACNA1E CHST2 FBN1 ADAMTS6 PCDHGC5 RND3 TNFSF18 CXCR2 LDLRAD4 GIPC3 ARHGAP40 BACE2 LOXL4 TAFA3 PGM2L1 ITGAX DNAH9 C3 ADAMTSL1 TSPAN8 TCAF2 MYRFL CAPN2 STARD13 CYP17A1 SPOCD1 DAPK2 IRAK2 DNAH3 C20orf141 SYT12 APOL1 CDH13 SGK2 COL18A1 PGC GDNF KRT9 CDCP1 PDCD1LG2 CDYL2 FLT1 CITED1 MYEOV C11orf87 TSLP APOL6 GABRQ HPCAL1 AQP11 CD163L1 LCE1E CCDC33 CRYAB TGFB1 DES CYP4F3 SCNN1A PTGES GBP2 APOC3 MYOF DENND2D ITGAM TRAF3IP2 SPTBN5 STRA6 PLAAT4 SUSD4 KRT34 LRATD1 CSPG4 MICAL2 LIFR LRRC36 TMEM163 IL34 HTRA1 LY96 KIAA1755 NOG MAF KSR2 RAI14 HMCN1 DMBT1 GLI2 GBP1 CAVIN2 PLXNA2 CFAP58 TLR6 CYP3A5 DTNA TMEM229B DIO2 SH2D2A NYNRIN FAM13A HR APOA1 STEAP3 FAXDC2 WNT4 CD44 NIBAN2 HTR7 HUS1B VSIG8 CCL27 RTL9 SOX9 S1PR4 SCEL KRT37 FAM180A C1QL2 NPR1 PAMR1 NANOS1 OCIAD2 CCL26 FRMD1 ZNF469 PTPRB FBLN5 MUC12 MGAM CYP4F12 SLC11A1 FGL2 KCNK9 HMCN2 VEPH1 HCRTR1 LOX MYRF HRH1 IRS1 KLHDC7B TGM5 WWC3 CDH4 ASIC2 VDR CPA4 TRIM22 P4HA2 LAD1 HEG1 HHIPL1 BMP7 RGL1 CMKLR2 DUSP10 MAPK13 WSCD1 COL4A5 CTSE MOGAT2 PLA2G4E SOCS1 CEMIP ANO9 DMKN ACTR3C CYGB PRKAG3 ANTXRL CDK14 PSG5 PLAGL1 SPOCK1 MYOZ1 LRRC32 COL22A1 CGNL1 ACER1 EGFLAM ADGRG5 ADAM12 ZFP36L1 BLACAT1 EDA LGALS9 ATP8A1 BIN2 SIGLEC9 ITGB8 LDLRAD1 PSG8 AFAP1L2 TNFRSF11A LAPTM5 TCERG1L FETUB PLXNA4 TPSAB1 SLC27A2 ARG2 CILP LIMCH1 PLEKHH2 ITIH3 TIMP3 WNT5B RPS6KA6 LGR5 AMHR2 ALOX12B SOCS6 IL33R CRYBG2 FILIP1L SLAMF8 FADS3 SYT7 PTPRK CFI PINLYP MEI1 PSG7 IL33 DGAT2 STAR SCNN1B EHD4 MSX1 AGPS ANO4 SEMA3E DNAI2 PHLDB2 SLC6A15 SLC4A1 ANGPTL4 TRABD2B LMOD3 CPE DRAXIN IFFO1 S1PR3 EPHB2 NCF4 FRMD4A TMEM217 SSC5D SYT2 TBX3 AKR1C3 COL16A1 TRABD2A F3 HECW2 CAV3 PEAR1 BGLAP MYO1D INSC OIT3 RASGRF1 ACTC1 ANXA10 LCTL ARSI MORC4 TMCC3 DRD2 LAMC2 IFT46 LZTS1 PAPPA SDC4 PDE6G SLC1A7 SLPI SPINT1 CATSPER1 FOXO6 POPDC3 SPATS2L GAL WNT9B FHIP1A PLEKHG4 ALPK2 RHBDL2 SYTL5 DNAH11 IL31RA CNIH3 C10orf90 LGR6 HEPACAM KPNA7 PLA2G4C CD24 UBE2QL1 TC2N WFDC3 GRAMD1B ZHX2 LTBP3 GALNT9 ABCA12 HNF4A PRRG4 GPR143 IFI27 MAPKAPK3 LRRC61 HSD11B1 AQP6 ABLIM2 HERC6 SMAD7 PLCL1 THEM5 NR1I3 CALHM1 SP140L DIPK1A OSBPL6 SLCO2A1 NABP1 CREB3L1 CPXM1 ESR1 PTGS1 KLF4 NFE2 SERPINB8 TPBGL BEST3 CDC42EP5 PLAG1 RHOBTB3 ARHGAP26 PADI3 ELF3 TSPAN10 COBL SHISAL1 MAST4 LAMB3 P4HA3 TIPARP ATG9B LAYN KCNIP2 SLC5A3 NTRK3 ATP6V0D2 COL9A2 TRIM54 BRINP1 NTNG1 LRRN1 ADGRG4 MMRN2 RHCE RNF212B KRT35 B3GNT5 CD274 UTS2B ARHGEF3 SERPIND1 LRRC8C TGM3 BEX1 SERPINA3 OAF CST1 CSF2 WNT7B PIWIL2 TIAM2 TSPAN1 LGALS3BP PKP1 IL1R1 NTSR1 KSR1 KRT80 TSPAN18 SLC35F3 KRT17 S100A2 SMAD3 MUC16 EXOC3L2 MUC22 FAM25A DNASE1L3 SLC51B TMEM156 KCP FRMPD3 SESN3 MMP3 ADPRH BCAM TNS4 ZP1 PCGF5 CDHR1 NHS AMPD3 ITGA11 GRHL3 GPR55 PRAG1 ASB2 GPR68 TMEM140 UNC5B FAT2 ARHGEF6 KRT19 PMEPA1 SFTPB TMEM233 MAN1C1 MYO1E CREB5 MMP16 PRSS22 PLEKHG3 RDH10 LRIG1 NFIL3 SRPX2 CCND1 COL4A6 MUC3A BCAR3 ALOX5AP ST3GAL1 HECTD2 VWF XPNPEP2 NLRP1 SAMD9 BGN SCN2A CSF1R GLRX CHST1 KRT32 APCDD1L FGD6 XG POU2F3 GALNT6 PAQR5 C16orf89 TRIML2 ATP1A4 SYNPO2L ABCA4 NLRP10 CYRIA AMOTL1 TREM2 FAM107B ALOX5 DLX3 PLCD3 MYO7B CES3 CD34 ECM1 SIGLEC15 S100A13 FLNC DOK5 BFSP1 CAPN11 BLNK IGFL2 LRG1 IL1A LGALS9B THBD DYNLT3 MYOG BCL11A C14orf132 MMP9 MBNL2 NUPR1 HS3ST3B1 NPPC GRIN2A SH3PXD2A BPIFA2 CCNJL CNGA3 CDH16 GMPR ZNF541 TMT1A KRT27 GJB3 HSPA12A FCRL6 CCN2 SMOX ADGRG1 RAET1E TGM2 TACSTD2 SLC2A9 CACNA1G TAFA5 CD6 CXCR4 BMP6 GRID1 WLS MYO5B PAQR9 ARHGAP31 PCDH12 AOX1 TSPEAR TMEM171 GEM TSHZ2 MB LONRF2 NIPAL1 CLSTN2 IVL GDPD3 CD82 ERI1 DNER GCNT3 RPTN ENDOD1 TMEM92 IRX3 VTN NFASC ZNF703 CEACAM1 MYO7A PRICKLE2 KCNK12 MYL7 C3AR1 CCDC9B DDR2 PI3 CASQ1 ADRA2B LMO2 MGLL GPR39 MLPH HS3ST3A1 NRCAM KIAA2012 SH3BP5 LAMA4 ACTBL2 SERPINB5 FAM110B LFNG CA4 SHROOM4 SSUH2 SIRPB1 TRIM49C TMEM132E BSPRY MPPED1 TRIM63 KRT14 TMEM239 SPRR3 AQP1 DLK1 LCE1B FASLG HNMT FCRLA OXTR CST2 MGST1 TRIB2 GFRA2 ASB9 SMIM3 GBP3 AXL SCUBE3

Column: 41467_2018_6958_MOESM5_ESM.xlsx-Genes_down-regulated_in_SCCOHT1-Gene_ID
Caption: cyclin D1 expression. As anticipated from our RNA-Seq analysis (Fig. 4c and Supplementary Data **2**)  Supplementary Data 2
Genes (158): HSD17B6 GABRD MUC5B KNL1 NR4A3 PPM1N FUT9 SH2D3C ATP1B2 CA11 JPH4 CHD5 SACK1E SLC10A4 RIMS2 SPMAP2 FGF14 SMPD3 APC2 ZFR2 SMIM45 CFAP92 WDR62 NEK2 PACRG RNASE4 PRDM13 CAMKV ACTL6B NMBR TEX15 CNIH2 GBX2 IL17REL TNFRSF13C PGAM2 PRRT2 SANBR TMEM88 TNNC1 OCA2 MCCD1 IMPA2 AKAP19 EID3 FABP4 GCG ANG HLA-DOA DSCC1 BRCA2 KDR ABCG4 RASIP1 NEBL PIMREG C8orf48 HAPLN4 TLCD3B AGAP2 H3C3 RTBDN SMCP KIF18B GIPR PRTN3 PIP5K1B MS4A15 SKA1 CDC20B EFHD1 DKKL1 PER3 GRID2IP THAP10 NEIL3 SPIB KLHL14 H2AC4 TTBK1 ENTPD8 H2AC21 SIGLEC16 SALL3 RRM2 GRIN1 TMEM200B H3C1 TECRL SLC17A7 APLP1 SCRT1 MAP2K6 LAG3 PIK3R5 H3C2 KIF15 TTYH1 ERCC6L NEGR1 ERBB3 PACSIN1 ADAMTS1 H1-3 TERT CFAP206 CKM ADM5 HJV KIF2C FGF20 EPHA7 CYS1 VENTX TRIM7 SLC5A5 ALX1 BHLHA15 GLI1 IRAK3 PLLP FXYD1 FOSB TROAP RSPO1 SKIDA1 GPR19 ELAVL3 SHD IGDCC3 ELMO1 CRHBP TMEM278 MYOM1 E2F2 MEIOB FOLR2 HJURP SH3GL3 CHRM4 NR2E1 NCAN P2RX5 KCNB1 KIFC1 SHISA7 KIF14 CDH1 XKR4 DIRAS2 PBK UBL4B SYT5 EPHA5 ZMYND10 KIAA0319 TEX19 AGMO

Column: 41467_2018_6958_MOESM5_ESM.xlsx-Genes_up-regulated_in_BIN-67-Gene_ID
Caption: cyclin D1 expression. As anticipated from our RNA-Seq analysis (Fig. 4c and Supplementary Data **2**)  Supplementary Data 2
Genes (933): CLMB TNXB TRAF1 SLC16A8 VAMP5 LMCD1 GLI2 P2RX1 HPN ECM1 CLEC3B TMEM273 OLAH CASP4 MYO1A S100A2 PLEKHG4 PLCD4 CFB BPIFA2 RIPOR2 TNNI1 TNFAIP2 LST1 NAV2 MT2A BTBD16 ETV7 CGN OXTR AQP7 CDH3 LGALS9 CA4 CHST1 IL1A TMEM139 ANO9 CADM3 GJB3 PGLYRP2 SPARCL1 PODXL ATP2C2 CD82 GPX3 KRT15 ARGFX IL31RA JPH2 HRCT1 CSF1 TREM2 NDRG4 SLC25A18 CDH13 KCTD19 PECAM1 SLPI SFTPB FBXO2 CSF1R ARHGEF28 ATP1A2 CPSF4L ACOX2 MMP28 C16orf89 MUC3A B3GNT8 SECTM1 PLPP4 XIRP1 ANGPTL4 CYGB VXN MGLL TRPC7 FBLN2 TRIM63 PDGFRB HKDC1 SPARC DOK7 IFI27 MYLK3 PLEKHG7 GRHL3 SBK2 TMPRSS4 SAMD9 F3 KRT71 PEAR1 LIPG LIMK2 CLDN5 KLK14 GJA4 INKA2 MYL2 TTLL6 INMT CDA ZBED2 APOBEC2 CX3CL1 CMKLR1 CCDC33 CRYBB2 GPR78 NEFM GAST TRIM29 SPOCD1 PRAG1 TLDC2 NXF3 FLI1 SDS ABCA12 CYP4F22 BCL2A1 BCO2 FRMPD2 ANGPTL2 PIK3IP1 LY6G6D ASB9 SLC51A TNS3 STUM SAA2 VSTM2L EPN3 IVL GGTLC2 PLEKHH2 CDH1 CARD6 MAG SLC16A12 OAS1 PLA2G4E SLC6A12 ESM1 LYPD2 KCNN4 TMEM140 PIPOX SMARCA4 BGN TRIM16 SYTL1 CAPN8 HS3ST2 CYP2B6 ACP5 IL7R ICAM2 PPP1R1B PELI2 ERAP2 LGALS3BP CYTH4 TGM4 KRT8 CIDEB KLHL30 CRHR2 LRRC14B TNFRSF1B CDH5 FAM13C DAPL1 GCNT3 LAMB3 MYL10 GADD45A RFPL4A TSC22D3 SORCS2 CSDC2 RENBP CYP4F3 ITGA10 GRAP2 TENM4 CSF2 C4BPB ANXA8 RDH5 PIK3AP1 FLT3LG THEM5 FSTL4 RASL12 TPPP3 RASA4 MXRA5 PRSS33 ANO2 C19orf33 MRGPRX4 FLT1 DNAJC5B IFI16 SLC5A1 DES SAA1 BDKRB2 NFAM1 S100A14 G0S2 GNMT CD34 SLC2A12 ELN LIPE IL33 FNDC11 ANXA3 TCN1 KRT79 ARSI LDLRAD2 HEPHL1 PRUNE2 TRARG1 PSORS1C1 ESYT3 MILR1 BLNK MYO7B RIN2 TNNT2 TNFSF10 XDH ANXA1 TIMP1 CIROZ MMRN2 CYP4F12 ACSL5 CCL5 MMP9 FRMD3 NKAIN4 CACNA1E CAPN11 SAMD9L ELF3 CCDC9B ADAM12 SPN MX2 SUSD1 PLAU PLAAT4 MYBPH CALHM2 UBA7 TGM5 BCO1 MYOM3 DUOX1 GGT5 MASP1 DENND2A MAP1LC3C SNCG ADIRF ST8SIA5 CHRNA9 FLNC EVPL CCL25 CYP26B1 C11orf91 PTGES PINLYP IGFBP2 KRT80 CRYBB3 FAM20A CLDN4 CLEC2L ATP6V1C2 ARHGEF15 GGTA1 TRANK1 CAMK2A NYNRIN CCL17 FAT2 NUPR1 CCL21 PLAT FAM167B CRB2 CRYBG2 PRELP SIGLEC15 ZNF114 NGEF MST1R CCL11 ITIH3 HS3ST3B1 AOAH RASGRP3 PHLDB2 CCL20 SLAMF7 C3 LRRC38 ATP6V0A4 KISS1 FGFBP1 GABRP PDZK1 TLR4 ALOX5 KRT78 GABRE CCND1 CYB5R2 LTBR RASGRP4 CCL7 NID2 TMCC3 CCN5 TBC1D26 AJAP1 PHYHIP HS6ST1 BEST3 TGM2 ADRA1B PSG5 LRRN4 SLC9A3 VTN DRAXIN VWF SRMS KPRP EVA1C DUSP29 COL2A1 FMOD SLC7A8 TNC CLSTN2 SLC5A11 CRYBA1 LONRF3 KLK6 CST6 FRMD1 SLC1A7 EXTL1 ENG ACAN SBSN CATSPER1 ME3 OLFML2A KCNE3 PSG4 DENND2D CSF2RB S100A5 NAV1 TIMP3 MYL4 ABCC3 TFAP2C UNC5B KRT75 GPX2 KRT84 LEFTY2 MMP24 AQP3 RAB17 FOLR3 SSTR2 MEST MUC2 ALPP LRRN2 MS4A15 SLC15A3 BNIP5 SH3TC1 ARHGEF37 AHNAK2 C6orf15 CCDC190 TUBA4A SEC14L5 ARHGAP40 SEMA5B DKK3 MYCN MMP12 CASP1 PAX8 PSG9 CASQ1 LBH SPATA12 PAQR6 IGSF23 S100A9 TSPAN1 CYP4B1 ZFP57 BDKRB1 ADGRF4 LGALS7B TRABD2B HRH1 KCNH1 GPR17 RNASE7 IL20RB KRT6A ITPR3 CDSN GJA5 MUC6 C10orf90 LGR6 TNS4 UPB1 SLC2A1 SLC18A3 ZBTB7C KIRREL1 COLEC12 TTBK1 ATP8B1 EPAS1 FOXS1 SLC13A4 PDLIM4 PTAFR EBI3 P2RY6 TGM1 SRPX2 TBC1D21 GLRX SLC12A8 CYP4F11 KRT14 UBD PI16 ITGB7 SLC2A9 PDYN ATP10A ABI3 SLC7A4 LY6D ATP10B KRT13 C1orf167 CPA4 ITGA11 WFDC1 PLEKHA6 NMNAT2 IL4I1 LMOD1 ADAMTS15 LIPC TFF2 GLIPR1 SEMA3G SLCO2A1 MFAP4 MYL7 STING1 MPZ KCNK3 CEMIP ARL14 HS3ST6 MELTF PLXNA2 FXYD4 SLC38A8 RASAL3 XPNPEP2 NOS1 ABTB2 S1PR4 SLC26A9 CLIC5 ALPL FBXW10B IRAG1 SELP MEOX1 TMOD1 FAM180A IRF6 FER1L5 CNGA3 TGFBR3L PTGIR STRA6 ARHGAP30 CAMK1G KLHDC7A LPAR5 CD274 APOBEC3B EXOC3L4 MUC16 SCNN1A PLXNA4 KRT1 BGLAP F7 ALK UBASH3A ADGRG1 KRT32 CDHR4 BIN2 GBP2 PITPNM3 HHIPL1 SH2D2A COL17A1 SEC14L2 PAPLN FXYD3 SERPINE1 PTH1R RASAL1 CFI CCN4 MYOF PDCD1LG2 GNGT2 HSPA2 BEAN1 KRT16 KRT4 EDN2 SPAAR MEI1 ITGB3 LFNG NT5E SHANK2 NPR1 ADRB2 ZG16B TUBA4B CAPG MYEOV RASSF4 TMPRSS3 KRT83 LAMC2 CDK18 FOXC2 AQP5 GPR20 WNT6 LCE1C APOL1 KRT2 PLB1 LRRC8E MYLK2 TSPAN2 TMEM92 CCL26 AMN DOCK2 MYL3 TLR10 TRIB2 SFN NCF4 ANGPTL7 HTR3A NEURL3 S100A3 PAK6 IFIT2 LEFTY1 OPLAH GIP CCL8 CD164L2 NNMT C15orf62 SERPINA1 SLCO2B1 PADI1 COL13A1 XAF1 ALOX5AP ANKRD2 AKR1C1 IL1B PLEKHG6 LDLRAD1 LTB RCSD1 FOLR1 ALDH3B1 PLCE1 BMP6 SLC43A3 AKR1C3 MMP7 LRRC32 KRT5 PI3 IGFBP6 SH3PXD2A ZNF488 TMEM278 GSN MAFB KRT17 TG APOD FBLN5 ARHGDIB TRIML2 HSPG2 IL17RC PLEK2 HEPACAM GAL TGFA THSD4 S100A4 LCTL STON2 AQP1 CD79B SSX5 UPK3B GFAP MN1 SSTR5 S100A16 IL2RG CCDC81 CEACAM6 LYNX1 ROBO4 ISLR ANXA8L1 HSPB3 PDE6B RPTN WNT2B FCGR2A PLA2G5 ATP6V1B1 DMBT1 CNGB1 GJA8 ANTXRL ISG20 GDF15 SUSD2 PRODH SLC6A20 WNT7A HTR1D PTGDS COL4A2 SVIL GBP3 NES SLAMF9 SIGLEC1 ITIH5 SOX9 RGR KRT9 ACVRL1 NECTIN4 CYP11A1 TBC1D2 MICALL2 ZP1 MYO5B CD22 SPNS3 DDO ACTBL2 CLCA2 CST4 OLR1 SMAD3 FA2H SH3TC2 RARRES2 MRGPRF GAL3ST3 FETUB MMP19 PPL LAD1 WFIKKN2 PLCB2 TGM3 GUCA2B SYNM CHAT OSBP2 UNC45B TSPAN11 C11orf86 IL32 APOL3 WSCD2 PDZK1IP1 GPR37L1 ATG9B HR MFAP2 PPP1R14A ESPN EHF GDPD2 CIBAR2 AOX1 ACSM3 CCL22 RTP4 ECSCR TMEM132E IL17RE IP6K3 OC90 LMO2 FLG PAEP ATOH8 SP100 CD44 CLEC17A CTSE NHS BST2 ALPK2 SERPINA3 KCNN3 EPPK1 ARHGAP29 GJB4 TRIM55 CRYGC LCN2 SLC12A3 PRRX2 GSTA2 H2AP HLA-DPB1 CPA5 TLR3 LIPH ASTN1 GPAT2 IGFL1 KRT81 SCN4A APOL4 COL18A1 CCL24 ITLN1 TINAGL1 DGKG EVA1A ECM2 ABTB3 MOV10L1 BLACAT1 CPA2 CMKLR2 SEZ6 IFITM1 KLK5 AKR1B10 LRRC15 TRIM38 GBP1 TOGARAM2 TNFSF15 GRIA1 CD180 AFP FBXO32 APOBEC3H KCNT1 SCGB1D2 BIRC7 MYH7 PAMR1 APOA1 ST6GALNAC1 PRSS23 BEST2 FAM25A TRIM54 NIPAL4 OAS2 SERPINB5 FCRL6 SEMA7A FAM107A RASGRF1 GMPR GCHFR SCNN1B YPEL2 IGFL2 GALNT15 PDP1 IL34 PLAC9 DEFB124 TIPE3 CALHM3 KIF26B ADORA1 PDGFRA MSMP CARD16 HSPB8 SLC28A1 SLAMF8 IL18 CST1 SOX13 MYO18B HOXD3 PRF1 COL4A1 RAET1E VSIR ABCA4 SHROOM4 GP1BA IGFBP4 GAS2L2 SYNPO SLC37A2 F2RL1 GFRA2 TNFRSF9 NLRP1 SFRP5 COL16A1 GJB5 TNS1 COL9A2 DEPP1 DYSF AFAP1L2 IFIT3 MLC1 CST2 ITGAX NLRP10 NPY4R CAPN9 CHI3L1 ADGRD1 ITGA3 SPOCK1 CRACDL PDGFB F10 TMEM158 FGF1 CLIC3 KLHDC8A TNFSF13 PRAP1 PDE1B SERPINA5 LOXL4 SLC47A2 CCL2 SLC51B PTPRH FER1L6 TRIM22 PKP1 KCNE1 APOBEC3G ZSCAN5B LRATD2 MYOZ1 CDH16 MMP2 OTOF KRT86 FILIP1L NUAK2 ELAPOR1 MARCO TMEM217 PKD1L1 CEACAM1 SOCS1 PLCXD3 NDRG1 LZTS1 ZNF462 NINJ2 PGC ANXA9 KRT7 ANO1 COL9A3

Column: 41467_2018_6958_MOESM5_ESM.xlsx-Genes_down-regulated_in_BIN-67-Gene_ID
Caption: cyclin D1 expression. As anticipated from our RNA-Seq analysis (Fig. 4c and Supplementary Data **2**)  Supplementary Data 2
Genes (24): GPR21 TM6SF1 PTGS2 NXPH1 RHEX CIMIP5 FGB NDST4 ANGPTL1 KERA FAM110C ALDH1A2 GCG EGR4 H2BC14 TBX21 IGF2 EYA4 H1-3 SEMA3D FGG DMP1 POM121L2 TSPAN8

Column: 41467_2018_6958_MOESM5_ESM.xlsx-Genes_commonly_up-regulated-Gene_ID
Caption: cyclin D1 expression. As anticipated from our RNA-Seq analysis (Fig. 4c and Supplementary Data **2**)  Supplementary Data 2
Genes (293): CCL2 TRABD2B MICALL2 S100A4 PIK3IP1 SYNM VSTM2L ROBO4 SCARA3 THSD1 SFN NPR1 CYP4B1 TIPE3 AHNAK2 GBP2 LGALS9 AXL IGFL2 ANO9 NUPR1 CFB CRYBG2 ABCA4 TIMP3 TBC1D2 CD82 ANO1 COL16A1 CABLES1 NAV1 FOLR1 GSN LOXL4 LRRC15 COL9A2 NDRG4 ITPR3 WSCD2 IL33 NYNRIN NID2 WNT6 LIPH SSTR2 TNS4 BEAN1 AQP1 LFNG NLRP1 MMP24 MUC16 SERPINE1 STX1B KLK5 PITPNM3 PODXL CLU SMAD3 PRSS23 CPPED1 MEOX1 MYOF ALDH3B1 SCNN1A TRIM38 PTGIR COL5A1 LTBP2 MEST SLC7A8 GLIPR1 FOXS1 FLNC ARHGEF3 TGM2 HEG1 COL9A3 VTN LRRC32 OLFML2A TRIM22 APOD SLCO2B1 LAMB3 TNNT2 RASSF4 CLDN4 CSDC2 CEMIP TIMP2 PEAR1 PLEKHH2 MYEOV ECSCR SH3TC1 MN1 GBP3 CD22 RAC2 PRAP1 ECM1 KLHL29 GBP1 CD44 TRIM54 SH3PXD2A CST1 IL32 ITGA11 PI16 GRHL3 AOX1 TGFA HSPG2 SLC2A12 GAS2L2 C11orf96 NT5E ISLR PDP1 CYGB ZNF114 C6orf15 SP100 HKDC1 EPAS1 UBD IL17RE LAMC2 TNFAIP2 KRT7 GADD45A DKK3 APOL3 DES SOX9 EBI3 ADAMTS15 HSPB3 CYP4F12 RDH5 LEFTY2 S100A2 TRIM55 CRB2 TMEM132E ALPL RGS9 PLCD3 F3 PC NIBAN2 NEURL3 KRT4 KRT80 ST3GAL1 ARSJ CAPN2 DRAXIN SOCS1 ATP8B1 CST2 SCNN1B SEMA7A FADS3 KLHDC7A DEPP1 ARL4D PRR9 GMPR SEMA5B WNT7A CAMK2N1 FA2H FSTL1 SAT1 TMOD1 CLIC5 MMRN2 CCDC9B ITGAX NDRG1 OXTR CPA4 APOL1 THSD4 MAFB ALPK2 LCN2 CEACAM1 KIRREL1 CTSB FLT1 SERINC2 CMKLR1 TMEM217 CACNA1G IL34 LBH SPOCK1 S100A9 SNCG CCND1 CHI3L1 SLPI CYP4F3 ATG9B HRH1 EXTL1 COL13A1 MGLL PLA2G5 PPL CLMB TNS3 IGFL1 CITED4 SEL1L3 SH3BP5 ENG IGFBP4 ALDH2 IVL MMP19 ATOH8 LGALS3BP TNS1 UBA7 PLAAT4 ADGRG1 INPP5D IFIT3 MMP2 C3 ADORA1 TMCC3 PIK3AP1 TRIM29 LMCD1 BDKRB2 PLEKHG3 S100A3 KRT14 AFAP1L2 CLSTN2 IGFBP2 FBLN5 KRT5 NGEF CCDC136 ECE1 KRT6A GFRA2 TSPAN15 CX3CL1 HSPB8 MUC3A C19orf33 MMP28 KRT17 TMEM158 TAGLN ELF3 CAPG CD274 S100A14 IRF6 MT2A IFI27 ATP6V1C2 COTL1 HR ITIH3 ANGPTL4 S100A16 HTR1D ITGB3 SYNPO KRT15 SPEG MFAP4 SYTL1 COL18A1 PI3 UNC5B KLK10 STING1 SEC14L2 PDZK1IP1 PLXNA2 CAPN11 SVIL
